Paper: PMC6082828
Source: Rummagene, which extracts columns of genes from supplementary tables. Genes are given as human symbols even where the study used another organism, and not in the table's order.

Column: 41598_2018_Article_30313.nxml--Gene
Caption: the two datasets. A circos plot comparing the human lung tissue smoking signature of **3**  Top 20 smoking-related genes overlapping between human and murine lungsAHRRCYP1B1CXCL16NQO1SERPIND1PGDNEK6SLC31A1ALOX5APTREM2COL8A2OLR1ZNF365ATP6V0D2NCF2ACP5CYBBDNASE2BGM2AGNGT2
Genes (20): ACP5 AHRR ALOX5AP ATP6V0D2 COL8A2 CXCL16 CYBB CYP1B1 DNASE2B GM2A GNGT2 NCF2 NEK6 NQO1 OLR1 PGD SERPIND1 SLC31A1 TREM2 ZNF365

Column: 41598_2018_30313_MOESM1_ESM.docx-0-Human_gene
Caption: term exposure as well as the human smoking and severe COPD signatures (Supplementary Table **1**)  Supplementary Materials
Genes (48): ABCG1 ARL8B ASPH ATP6V0B C1QB CD53 CMTM7 COTL1 CTSB CYBA CYP1B1 DAB2 DDHD1 EVI2A FCER1G GBA1 GHR GNGT2 GPR137B HK3 IFI30 INPP5A JPT1 KYNU LAPTM5 MAN2B1 MCOLN1 MEIS1 MR1 NAGA NEK6 NPL PARVG PGD PIK3AP1 PLA2G7 RGS10 RPS27L SIGLEC7 SIGLEC9 SLC15A3 SLC6A12 SLCO2B1 SPARCL1 TALDO1 TBXAS1 TM9SF4 TNFRSF10B

Column: 41598_2018_30313_MOESM1_ESM.docx-1-Gene_Symbol
Caption: term exposure as well as the human smoking and severe COPD signatures (Supplementary Table **1**)  Supplementary Materials
Genes (6): HPDL LGR5 MAPK6 MOB4 SMOX TBC1D20

Column: 41598_2018_30313_MOESM1_ESM.docx-2-geneSymbol
Caption: term exposure as well as the human smoking and severe COPD signatures (Supplementary Table **1**)  Supplementary Materials
Genes (20): CAPG CD44 CD68 CLN8 CTSS EVI2A FCER1G GM2A GPR137B ITGAM ITGB2 LRRK2 NEK6 NEU1 NQO1 PGD PI4K2A RPS27L SIGLEC7 SPARCL1
